Source: Rummagene, which extracts columns of genes from supplementary tables. Genes are given as human symbols even where the study used another organism, and not in the table's order.

Genes (5): CYP2C19, VKORC1, CYP3A5, SLCO1B1, CYP2D6
Column: v1.xml-TABLE_3-Gene_biomarker

Paper: PMC13551482
